Gene lists read by software from the paper's tables and supplementary files (Rummagene). Names were converted to human gene symbols, whatever the organism studied; row order is not kept.

Genes (6): CAMK2B CDKN2A CXCL1 JMJD7-PLA2G4B RBCK1 TRAF2
Column: tcr-12-09-2239.nxml--Mechanism_of_action_and_function
Caption: of which have been confirmed to affect the occurrence of COAD directly or indirectly (**Table 3**)  The mechanism of action and function of NRGs in cancerRIPK3MLKLTRAF2CXCL1RBCK1CDKN2AJMJD7-PLA2G4BCAMK2B

Paper: PMC10583017
